Paper: PMC13003292
Gene lists read by software from the paper's tables and supplementary files (Rummagene). Names were converted to human gene symbols, whatever the organism studied; row order is not kept.

Column: MEN-26-e70129-s001.xls-Table_S18-Table_S18_Information_about_the_positively_selected_genes_PSGs_identified_in_Myotis_Pipistrellini_and_P_abramus
Genes (833): SPATA45, SGCB, SLC17A8, DNAJC5G, CPLANE1, CENPN, WWP2, SSH1, CDCP2, TLX1, SEC22A, PLA2G2D, RAB24, KCNJ1, CARD10, NSUN5, TMEM45A, PAK1, CCDC136, FAM162B, GABRD, PITPNC1, SLC35F5, EPHA5, TXNDC8, MGAT4D, LRRIQ3, ITGA3, CD2, NSUN7, SOX30, DNAAF2, LIF, STX11, FUT8, CD69, CROCC, ELAVL1, CHD1L, IL17C, CMTM7, PCDH9, CCDC122, SKIC3, NR2E3, CCNDBP1, POLR2A, CENPU, REM1, PTGER3, MCOLN2, MALL, ACOX1, DNAAF4, HIBCH, RPS6KL1, SPAG5, GLT8D2, ROR2, PIBF1, NEXN, DMGDH, IRF5, TPR, C1orf56, SPINK6, MYD88, MEIS2, MEF2D, AURKA, SEMA4A, RGS13, MIDEAS, TBX2, PTPN22, SPINK2, ETAA1, MYO1H, GNAL, RNASEL, ARHGAP35, HECTD4, EHMT1, FSHR, CREBZF, SYT12, TNFSF8, TASOR, HEATR9, IGSF9B, ICE1, DGCR2, OSTF1, DEF8, ABLIM3, ANKRD6, EVI5, C2orf68, SH2D5, SBSN, OSGIN2, PTGER2, CDK19, STX1A, PLK4, GSS, NSUN4, PIGB, SCARF1, NFE2L3, PPM1M, MAGI3, ZNF407, NGEF, CLYBL, WDR38, TP53BP2, ZC3H7B, NRIP3, BTBD9, FAM135A, STAP1, DNAH2, POLDIP3, UBXN2B, IHO1, SIM1, HES3, PTN, GLB1L, ELL3, RASSF10, ACOX2, TSPAN8, PDCD4, TSHZ1, MIER1, JAM3, KANK3, CDT1, ZNF608, DLK2, XPO6, S1PR5, CDKL3, POU2F3, IFT140, NAT10, CAPN10, CBY2, SHQ1, HPGDS, TMBIM6, CHD1, METTL6, REEP4, PAQR8, ACTR5, RGMB, MPP2, PKIA, CDK5RAP3, RUNX1T1, CHEK1, TNN, TTC19, FBXO9, GABARAPL2, BEND7, ITM2B, ITGAV, KMT2D, KCNB2, DNAJB2, DBF4, NWD1, TMEM54, MKNK1, LAMTOR5, SRCAP, MMP7, FTO, S100A9, SLC44A1, MLF1, LGI3, MYO1A, THEMIS2, LECT2, CA14, WDR4, CHD9, ILDR2, ANKRD17, CCDC159, MELTF, CCDC102B, LARP7, GSN, ICOS, GPR179, PPP2R5E, DYRK1A, PLEKHH3, ABLIM1, SNX10, ERGIC1, WDR19, AXIN1, PIGR, CATSPER4, PAH, MYPN, CIB4, ZPBP, WDTC1, AFAP1L2, CGA, NALF1, FOXF2, ADAMTS13, ID1, ODR4, CDX2, SLC26A5, INTS6, FBXO22, CRIM1, NNAT, CACNA1C, ALKBH7, AGTR1, SMARCD3, DNAH6, PCDH10, KIF16B, EFEMP2, MDM4, SETD2, RABEP2, TM9SF2, ACVRL1, PRKAG3, INIP, RERE, PDLIM5, CHRM3, HOXB3, SLC4A4, CPN1, TAOK3, DNTTIP2, LAPTM5, CMPK1, KDM3B, N4BP2L2, CYP1B1, TMEM260, ITGAL, DUSP29, KLB, MAML2, TOP2B, USP48, PIH1D2, ZBTB26, RAI1, ODF1, CRB3, MAMDC2, AMHR2, POLR3E, DEFB127, RLF, ACHE, MCOLN1, RAP1GAP, PEX16, SGCE, PMAIP1, ERGIC2, PTPN20, CCN3, NR2C1, KLHL32, EPB41L2, GLOD4, NUAK2, SLC22A17, ARHGAP22, GAREM1, CTHRC1, TMEM145, LSM10, WDR26, HOXD3, PELI3, CCNE2, HHLA1, SNX8, SPATA6, GALNTL5, GPD1L, IRF9, NFE2L2, MARK1, COX4I2, CRYL1, ARMC9, RSPRY1, TAB1, VIPAS39, PUF60, SLCO2B1, BCL11A, MRO, MYO7A, DYNLT5, TMEM132E, SNRNP70, RUFY2, CD164L2, RUNDC3A, CXCL14, TENT4B, ERP27, HSF2, CCDC125, HMGN3, RHOF, MET, ZRANB3, LETM1, PIGX, DLGAP1, COP1, MMP13, KCTD5, CD96, SPOCK2, CCN2, ALMS1, IREB2, INTS14, TDRD9, SMARCC1, SPINDOC, DEK, SVIP, TXNDC11, DMRTB1, DEF6, DPYS, CNOT1, VEPH1, FAM186B, POLI, IPMK, KLHL20, ZBTB17, PIMREG, FNTB, WBP2NL, NCOA3, MS4A2, ANXA5, RELT, GZF1, CCDC69, CRTAM, INPP4A, FAR1, PLA2G2C, MEST, MRPL35, RTL6, FGF17, ANO5, SATB1, SNAPC1, IRX2, SMAP2, RNF145, RALBP1, ALAD, USP40, NCOA1, DNAI7, MFAP5, FAM43A, ANKS1B, TRH, AKAP13, UNK, AEBP2, POLG, CHRNA10, HTR1B, EPHA10, FGF19, METTL25, C6orf163, SND1, CYP2U1, TMEM69, SLC4A11, MTA3, GNL1, QSER1, RAPGEF2, H1-7, TCP11L1, GRIK4, STAB1, NR1H3, SLC10A4, HDGFL1, OCIAD2, ADD1, MNT, RCBTB2, C2orf76, TLR3, TMC5, HIVEP2, KANSL2, DOT1L, IGHMBP2, IRGC, MXI1, RAD51B, C1QTNF4, SLC51A, CSF1R, THOP1, CATSPERG, HEPACAM, AP1AR, THNSL1, HACL1, FLYWCH1, NPC1, PDCD2L, SEMA6C, LTO1, ACP3, FBXW2, FBF1, MAP1S, DNTT, RNF38, POU6F2, AKAP7, BMP1, SLC11A2, PROSER1, CTNNB1, ADAMTS15, RDH12, HHATL, CLU, NFKB1, CTC1, RIBC2, ISX, NMRK1, TGM7, GALNS, CPOX, MAST3, NMNAT1, KCNK10, EPHA3, SCG2, CLCN1, THTPA, MLKL, ZNF282, TBC1D21, GHDC, ZNF385C, ZDHHC20, ST7, FAM120B, GRIP1, PIK3CD, CCDC112, IFT46, SQLE, GTF3A, GRSF1, NR4A3, ADO, PCIF1, TNFAIP8, PHETA1, TEKT4, EPB42, ARHGEF17, OIP5, PRDM2, TUBE1, CD207, TWF1, PAICS, CDC14A, RUFY3, SHISAL2A, POLR1G, GNE, SV2A, ZFP64, CDK14, GEM, DENND10, HPS1, ADGRB2, PIGN, UGP2, RBFOX2, CARD19, ZFP91, CIART, RICTOR, ANGEL2, PEX1, GULP1, NCAN, CDIN1, COL14A1, MRTFA, OIT3, KPNA6, CREBL2, LRFN2, GALNT3, SSBP2, PPIL4, HECA, DAPK3, LRCH4, SH3BP5, TRUB2, ELK3, FAM3B, NBAS, KCTD19, OSBPL3, SSRP1, PLEKHA3, MED20, METTL24, BACH2, VCP, ERMN, OLFM2, PLAAT1, CXCL16, SCMH1, SLC35F3, DUSP26, GCSAM, ZMYND8, TRPS1, CADM1, SH3BP4, AQP10, PSEN2, SPX, ANO4, CCDC92, KDM4B, TXNDC16, BCL7C, CFAP251, TEX38, EFCAB14, CITED2, SERPINH1, HAGH, PEMT, NCOA6, LZTFL1, EPCAM, ANXA6, ANKRD28, ELP2, XRN1, MAK16, LRP10, SLC35D2, LCOR, ME1, DSCAML1, IMPG2, SLC30A10, RAB39A, TMEM41B, ESRRG, SAP130, MFSD2B, NOSIP, NHSL3, RAB31, BAHD1, MSGN1, NSUN2, RARS2, PRPF19, LRRC69, DNAH9, CDCA5, CCR4, CATSPERD, CDC14B, NPNT, DNAJC21, NALCN, IRX6, PSMD6, ANKRD10, SBNO2, ZNF740, TYK2, PLLP, STYXL1, GRM6, CCDC175, LHFPL5, LRRFIP1, PODNL1, EPHA8, TNFSF13B, NIPAL3, STK40, BBS4, HTR4, ZFTA, ALOX12B, FMNL1, TMEM234, SIRT2, PDLIM3, PARP12, IST1, PTCHD4, LIPG, ADAMTS4, ZNF213, EFNB2, CELF1, FNDC5, PCNX4, DRD5, SLC31A2, TFRC, IDNK, ZNF629, SIX4, GRHL3, PLA2G4D, DRC5, INSYN2A, TMPRSS15, NTPCR, CENPF, ATG16L2, COLEC12, ENG, ST8SIA4, C6orf62, RIMS1, FHIP2B, IMPDH1, RABGAP1L, MGAT5, DCTN2, TRIM69, FANCM, ANKRD42, LRRFIP2, GDPD1, IL22, SORT1, ATF6, ENAH, AFP, GRIA2, ST8SIA6, NAT9, PALLD, FANCA, INPP5B, NEB, LHX9, CCNB1IP1, HRH3, FAM149B1, DDX46, PDE7B, SMCO1, AGAP3, ZNF784, TMC2, IL22RA1, TGM2, ST7L, LAMC3, KCTD21, E2F2, AMFR, GAL3ST4, ACSF3, PRG4, ELMO2, TRAPPC6B, RPAIN, CNBD2, IL15RA, SLC9A1, ING4, ZNHIT6, PAFAH2, ATIC, CLK4, PLBD1, DRD3, CRB2, AGPAT1, BHLHE41, STK10, ACBD6, SPATA20, HERC2, OTUD3, CELF4, NDE1, SLC26A2, PDLIM7, KLK14, ECPAS, ZNF142, DHDH, TJP3, CCT8L2, LHX4, HOXA2, KLHL40, RALY, FXYD1, SLC13A1, SHPRH, COQ9, CAPN14, NUBP1, C4orf50, DNA2, POMGNT2, POLE2, LEMD3, NDEL1, ADAT2, INPPL1, TMEM44, C8orf34, ARHGEF3, USF2, PTBP2, ATF7IP, G3BP2, CA7, SARM1, CKMT2, PXYLP1, PAX6, SEC14L4, MYBL1, MCUR1, LGALSL, SLC19A1, PLEKHG6, EMP1, TASOR2, SV2C, SHLD2, CKM, BMAL1, FANCD2, SMCHD1, RIPOR3, MYLK4, GPR15LG, TIMD4, RASAL1, HTR1A, HMGXB3, SELE, PLEKHA6, TSPAN2, IL12RB2, CEP164, CCNG2, G2E3, CCL25, VSIG10, BOP1, PON1, MRNIP, MICU3, ACKR2, ENPEP, WEE1, CELSR2, PBXIP1, CD82, MPND, TMEM61, FAM234B, ETV4, PAF1, AK9, NT5E, ADK, TSPOAP1, TRMO, IL20RB, SACK1F, CENPQ, MTDH, HECW1, FLACC1, ZNRF3, POLL

Column: MEN-26-e70129-s001.xls-Table_S18-Unnamed_1
Genes (1033): CELF1, HCAR1, CD207, NAT10, WDCP, SPP1, BMP1, ZNF23, NALF1, PTGER2, TPD52L2, MISP3, PROM2, DNAAF2, EIF2AK2, GHDC, USP42, LHFPL3, IL17RA, ARMC9, FGGY, IRX6, FLACC1, ACTR5, FAM234B, MTO1, SERTAD2, CFAP107, DDX46, POLR3E, ANXA6, PRDM2, FANCD2, LECT2, RTN4, SLC39A14, SPINK2, NSUN4, CKM, ITM2B, CSDC2, YTHDC1, KCTD5, GABRD, NHSL3, MAPK8, CFB, CDC14A, DNAI3, USP40, DNAJB2, SEC24B, MICU3, CORIN, TRMO, CDIN1, WEE1, BCL7C, SQLE, TGM7, TUB, CREBZF, TNFSF13B, PKIA, SND1, PICALM, TNN, CCN3, ATP7B, MGAT5, ST7L, SLC35F3, CDK14, DNAI7, TTLL1, PTPDC1, TMEM62, PRKAA2, NFE2L3, SLCO5A1, NSUN2, CNBD2, DCTN2, ADO, CARMIL3, POLG, YES1, ANKZF1, IQUB, HOXB3, SLC19A1, EMP2, PLEKHA7, NDUFB6, FUBP1, C1orf56, PGAM5, EPHA8, CLNK, PECAM1, CTC1, RPAIN, MYBL1, ARHGEF17, MS4A2, PLA2G2D, TMEM143, WDR18, FLOT2, IRGC, PLEKHG6, OGFRL1, FGF12, INIP, DBF4, SLC17A8, PITPNC1, ANKRD17, CLCN1, PMVK, NFE2L2, ENTPD3, RIPOR3, BIRC6, GUF1, FANCA, QSER1, NAPEPLD, TEX10, GULP1, RABGAP1L, SOCS7, PIBF1, CDKL3, RICTOR, CCNE2, WDR19, ACOX2, CNOT10, ZNF142, RGS14, MKLN1, DLK2, NMNAT1, KLB, CCDC112, FGFR4, PPM1M, SMNDC1, RAP1GAP, TRMT1, BAHD1, NR1H3, DNAH3, KLHL32, RIMS1, BOP1, STAP1, ZNHIT6, TMBIM6, ATF6, ASIC3, ERGIC1, CCDC122, EPB41L3, GLT8D2, VSIG10, ICE1, PCIF1, INPP5B, GCSAM, RAPGEF5, BHLHE41, POU2F3, SV2A, AURKA, PDE7B, CREBL2, HEY2, HMGN3, CRLF1, AK1, DDX49, LHX9, GLB1L, CD69, SUSD5, IL15RA, TSHR, G3BP2, SMG7, TASOR2, EPGN, CGA, ARRDC3, COMMD10, ANXA9, IHO1, DPYS, TMEM234, DLGAP1, CXCL14, DNAH2, KCTD21, CRB3, ADCK5, LARP7, TJP3, USP48, SEMA6C, B3GAT1, ZNF213, MCOLN2, SEC14L4, OLFM4, IKZF3, TRIM71, DHDH, PDLIM3, COL6A6, TLR3, DLL1, EXTL2, SCUBE2, NR2C1, LEMD3, FLYWCH1, E2F3, CACNA1C, WWP2, EIF2AK4, LRRFIP2, CHST10, CHRM3, CFAP45, GKN2, TMC5, LRRC69, CD82, CCDC66, TSHZ1, RASL10B, LTO1, MANBAL, TEC, HPS1, FAM43A, RAD51B, PAICS, STMN4, ILDR2, USF1, RGS16, MYEF2, HELB, DNTTIP2, REM1, ADD1, P2RX4, EMP1, DNTT, PAF1, CACNA2D1, KIAA0930, PIGB, SEMA4A, FAM135A, SARM1, LRP10, CCDC102B, MALL, SYT12, DNAJC5G, DMGDH, ERGIC3, SMAP2, ERGIC2, IL12RB2, CHD9, VEGFA, PTN, E2F2, CADM1, SIL1, GPR179, ORC6, NDEL1, CA14, GSTO1, MAP3K8, IDNK, SPAST, ZNF629, MIDEAS, DUSP22, ITGBL1, CCDC159, MRTFA, CCNDBP1, ACBD5, ST3GAL4, MMP13, NNAT, B4GALNT3, GZF1, HDGFL1, RAPGEF2, TGM2, SHISAL2A, THOP1, ATF7IP, CD96, EPB42, LZTFL1, PLD2, TRAPPC6B, PACSIN2, SNAPC1, CRNN, COL14A1, TMEM260, JCHAIN, ZNF407, UGP2, METTL24, HECTD2, SPMIP6, IL2RA, SHPRH, MLH1, RAB24, ACP7, ALAD, ZNF784, NIP7, FAM186B, EMILIN3, OSTF1, INTS14, SH3BP5, SLC22A17, MSGN1, C20orf173, BBS4, LRRC39, METTL25, CCT8L2, ITGAL, INSYN2A, TSEN15, SYCE1L, ENPP2, PLLP, PIH1D2, TMPRSS15, SLC35D2, TTC29, LARP1B, AFF1, NOD1, MRNIP, TP53BP2, COL27A1, BACH2, MCOLN1, MAGI3, PEX16, GAREM1, NEURL4, MKNK1, OCIAD2, D2HGDH, COBLL1, RGCC, CSF1R, PALLD, NEB, GFI1B, COPS7B, CXCL16, PLEKHH3, GGA1, SCYL3, ACKR2, TRPS1, SFR1, CDT1, HRH3, ERP27, NFIX, CBY2, DENND10, KCNJ1, C2orf76, MRPS5, FAM3B, PKHD1, SETD2, SBSN, COX4I2, CROCC, KYNU, GAL3ST4, CIART, ARRB1, SERINC5, C6orf163, EPB41L2, CCN2, C19orf44, FSTL1, ZBTB17, LEF1, NOSIP, ZNF608, MED20, FGF17, SLC6A5, GALNTL5, RTL6, C6orf62, ZPBP, PPA2, DHX57, TATDN2, MXI1, SAMHD1, RTCA, CMPK1, STAB1, ISX, B4GALT1, NEK9, PSEN2, NKTR, ID1, RDH12, SCIMP, SEPTIN3, MARK1, ADGRL3, CRB2, TEKT4, SACM1L, IQSEC1, TXNDC11, KCNG2, FAM81A, PXYLP1, MEGF10, SH3BP4, HP, LMO1, FGG, ENG, CHD1, ACADL, GRM6, KCTD19, TUBE1, C6orf52, PRG4, ICOS, NT5C1B, POLR2A, RNF145, RASAL1, KPNA6, HMGXB3, SRR, PTPRJ, PGPEP1, CUBN, EPCAM, SATB1, SMARCD3, CMTM7, HSD17B12, TMEM61, TNFAIP8, CHD1L, HOXD3, CDCA5, WDR3, TRIM69, IKBIP, IPMK, TOP2B, LGALSL, POMGNT2, C1S, RAG2, TXNDC16, CCL25, CD2, KDM4B, COPE, NIPAL3, CDK19, STK40, TMEM154, CELSR2, NME7, ARFGAP3, ODF1, DGCR2, SULF1, PCDH10, ATIC, CARD10, TMEM44, ADAMTS4, FSTL4, CPLANE1, NRIP3, DRC8, KRT80, IL15, HEPACAM, RAI1, ZNRF3, GPR176, RASSF10, ZDHHC20, ZNF184, SAP130, SPIRE2, PAQR8, ZBTB26, MYO1H, NDRG4, PIGR, SCARF1, SELE, STX11, LHX4, AQP5, PPIL4, EFNB2, PTPN22, ARHGEF3, KMT2D, SACK1F, WDR26, NR4A3, MED23, WDR4, ABCB1, PDXDC1, ARHGAP22, SLC6A19, HES3, IL17A, PLK4, PPP2R5E, CCDC80, SGCB, NT5E, PEMT, SHE, NCOA3, PRPF19, ACP3, APBB2, IRX2, UBP1, CDK3, USP16, DCUN1D4, NAT9, MLKL, POLI, C1QTNF2, RGS8, H1-7, SEC22A, ROR2, DYNLT5, NUAK2, CATSPERD, SSBP2, MGAT4D, CHRNA10, TFAP4, DRD3, MRPL35, TNFSF8, PIGX, CFAP69, ACBD6, PIANP, ING4, TTC13, MAP1S, TYK2, CCDC69, PFKFB3, ACVRL1, GALNT15, CDCP2, TBX3, LAPTM5, MSI2, SHC1, ENAH, REEP4, PIK3CD, OSGIN2, PIGN, CLYBL, FAM149B1, PSMD6, NEXN, POLDIP3, ACSF3, PDCD4, PBXIP1, POU6F2, SPINDOC, CAPN10, RBBP5, OTUD3, SNX25, LIF, IRF5, RAB39A, LCOR, CEP41, SHLD2, ANK2, C2CD3, GPR149, CCNC, TMEM69, KCNK10, LAMC3, AIF1L, ZNF274, FHIP2B, MAML2, CDH1, TGM6, RNASEK, SOX30, PIGL, SKAP1, TMEM54, MCUR1, TWF1, TLCD4, PODNL1, SVIL, SLC51A, ANKRD42, VCP, CDH17, RASGEF1A, MET, ITGA3, ULK2, STK10, DTNA, ALKBH7, SPOCK2, UNK, PTBP2, ST8SIA4, AKAP13, KCNS1, TMX2, SLC12A1, AFP, EML4, NSRP1, TSPOAP1, PDCD2L, RAPSN, ELK3, RNF24, IRF9, SV2C, C2orf68, DSCAML1, SLC36A4, CALD1, GPD1L, PYROXD1, TTC19, SLC26A5, VIPAS39, SPINK6, MFAP5, NMRK1, JAM3, DPP4, HPGDS, PAH, CPN1, ESRRG, ADK, FNDC5, RNASEL, IFT46, TMEM45A, ERMN, SRCAP, SPATA45, PAPLN, KANSL2, PRKAG3, TM9SF2, ZNF410, AMFR, ZNF777, CIB4, NUBP1, LINGO1, CCPG1, UROS, TJAP1, TOR1AIP2, CTNNB1, PHETA1, SHQ1, MAMDC2, HSPA4L, CCR4, ELAVL1, MMP24, OLFM2, CDC42EP1, KNTC1, MTDH, ALMS1, AHI1, SIM1, ADCY10, PLEKHA6, CD164L2, ST8SIA6, HABP2, CLVS1, LARGE2, CDC16, RUNX1T1, SLC26A2, CBLN3, CDK5RAP3, LSM10, DNAH6, NCOA1, ENPEP, FGF19, FANCM, GRSF1, NDUFV3, BCL11A, FTO, MYO1A, CENPV, CPOX, CCDC175, CDH6, TRHDE, SLC44A1, PDE1C, SSRP1, ECPAS, TNFRSF1B, DDX47, MAST3, DCAF1, EFEMP2, TSPAN2, CCDC136, KIAA1614, GCLC, DPY19L2, AP1AR, IKZF4, RERE, RUFY2, NPC1, EPHA3, GRHL3, CCDC125, HADHB, FUCA1, NCOA6, KLHL40, SLC9A1, AGAP3, SLC26A3, CSRNP2, PTPN4, DENND1A, ADRB2, GNE, KLHL20, PDLIM5, EFCAB14, CRACD, ATXN7, FSHR, PLIN2, PUF60, PEX1, LRP4, ABCG1, TXNDC8, GEM, PLA2G4D, NDE1, CDX2, PLRG1, CATSPERG, TIMD4, EPHA5, TASOR, FBF1, B3GNT4, FXYD1, TBX2, MND1, RPS6KL1, PINK1, SPX, CENPU, PDLIM7, CATSPER4, TAB1, SECISBP2, GPATCH1, IGSF9B, PON1, WNK1, RGMB, FAIM2, NIBAN1, POLR2E, CITED2, MYO7A, RELT, C22orf31, FGD2, C8orf34, SLC7A5, DNM1, RHOF, BPIFB4, AQP10, COLGALT1, ANKHD1, AXIN1, ZNF740, HAGH, GALNS, VGLL2, SLC30A10, BTBD9, TMEM132E, HEATR9, GTF3A, SIX4, TBC1D10B, DUSP29, TMC2, PAFAH2, TEX38, TMCO5A, OSMR, CPA1, ANKRD10, PLAC9, SRGAP3, SBNO2, SCAMP5, COP1, HECA, CKMT2, ARHGAP35, CLK4, ASXL3, SNX10, CTHRC1, SMCHD1, LAMTOR5, PCDH9, FYB1, MEIS2, COQ9, GLOD4, SGCE, RSPRY1, CELF4, HOXA2, TRUB2, ANO5, UBE3D, AMHR2, DEK, NFKB1, JAKMIP3, SPATA20, SCMH1, ZRANB3, STYXL1, HBP1, PLBD1, GSS, SYNCRIP, SMCO1, TCP11L1, SASH1, HELT, TOX3, CFAP251, HECTD4, LRFN1, SERPINH1, HIBCH, IMPG2, S1PR5, ELP2, RIBC2, SSH1, ABLIM3, PNRC1, CEP164, GTF2H1, DNAH9, NPNT, OSBPL3, IL20RA, CLEC1B, ANGEL2, ETV4, OIP5, DYRK1A, KDELR3, PRKAG2, EVI5, WSB2, PCNX4, DOT1L, SMARCC1, TSPAN8, NRROS, LATS2, TP53INP1, SNX8, APC2, NSUN7, CLU, FAM162B, SDC3, STAT3, METTL6, NCAN, RGS6, ANKRD28, SVIP, HECW1, WDTC1, PAK1, ADAT2, GDPD1, MPP2, MRO, SLC4A11, NSG2, GNAL, ME1, RAP1GDS1, RARS2, BMAL1, FBXO9, GSN, LIAT1, HHATL, GLP2R, WDR38, INTS6, CA7, ADAMTS5, DLX6, EAF2, IFT140, CD9, FBXO22, SLC13A1, CRYZL1, PTPN20, GTF3C1, TENT5A, HERC2, MEP1A, C1QTNF4, ETV1, FNIP2, PGAP3, CRYL1, IREB2, ZNF282, LRRIQ3, ZFTA, MS4A1, ACOX1, ANKS1B, MELTF, CRTAM, CARS2, RRP8, GABARAPL2, IL17C, NTPCR, TRIM36, IGHMBP2, GPR15LG, N4BP2L2, TNRC6A, COLEC12, ZKSCAN1, MAP10, FAM120B, THTPA, SLC25A44, CENPQ, ANO4, CCNB1IP1, PARP12, SLC10A4, DAPK3
